Source: Rummagene, which extracts columns of genes from supplementary tables. Genes are given as human symbols even where the study used another organism, and not in the table's order.

Genes (13): C4A, POLR3F, NUCLEOLIN, CD82, PLAC8, MIEN1, C7, C6, C5, C12orf57, BBS9, CDK5RAP2, SUPT20H
Column: ETC-41-396-s002.xlsx-Table_S7_-_ACR_Database-Chronic_Toxicity_Result_ID
Caption: and chronic (n = 17) studies reviewed can be found in Supporting Information, Tables **S1**  Supporting information  Click here for additional data file

Paper: PMC9303462
